Paper: PMC12103021
Gene lists read by software from the paper's tables and supplementary files (Rummagene). Names were converted to human gene symbols, whatever the organism studied; row order is not kept.

Column: 12950_2025_446_MOESM1_ESM.docx-0-NAME
Genes (22): BMPR1A, CST3, CTSV, CXCL13, EDA2R, FLT3, IBSP, IGFBP3, IGFBP5, IL17A, KIR2DL4, LEPR, LGALS3BP, NRP1, OMD, PDGFRA, SAA1, SLPI, STC1, TNFSF13B, UNC5C, VEGFA
